Source: Rummagene, which extracts columns of genes from supplementary tables. Genes are given as human symbols even where the study used another organism, and not in the table's order.

Genes (177): FANCC CEBPA KITLG MSR1 WRN HOXB13 NBN NTRK2 POLH PALLD FANCF RAD51C BLM PRF1 CDKN2B FANCG XRCC2 FANCM TERT XRCC3 TP63 KDR AXIN2 APC PTCH1 PTPN13 EXO1 KRAS FANCI CBL RUNX1 CDKN1A MLH3 DICER1 RHBDF2 NF1 PTPN11 HRAS POLQ FLCN TINF2 FEN1 XPA HNF1B GALNT12 SAMD9 SDHAF2 SDHB FANCB RAD54L ELAC2 PMS2 BRCA2 MUTYH WT1 MET BRAF SPINK1 EXT2 CDKN1B BMPR1A ERCC4 VHL SBDS SMARCB1 CTNNA1 SPOP RNF43 PRKAR1A LZTR1 FAT1 AR MSH3 SMARCA4 DDB2 NF2 PPM1D CEP57 EPCAM RECQL4 TGFBR2 BARD1 CDKN2A TMEM127 MPL BRCA1 CRTAC1 PMS1 MLH1 ERCC2 CD82 SOS2 FH FANCD2 POT1 SPRED1 ALK SUFU SMARCE1 CDK4 CYLD MAP2K2 KIT DDX41 BUB1B MRE11 ERCC1 TSC2 NSD1 CDH1 SOS1 MAP2K1 SDHD SDHA EFNA1 ETV6 CD70 FANCE DIS3L2 MAX TSC1 SLX4 HNF1A STK11 IKZF1 PAX5 ANKRD26 RRAS MSH2 RASA2 NRAS LMO1 RAF1 POLE SMAD4 CDKN2C NT5E MEN1 RPS20 RIT1 ERCC5 SETBP1 DKC1 ABRAXAS1 NTRK3 PDGFRA BRIP1 POLD1 ERCC3 MSH6 BAP1 CTRC RAD51D SRP72 RET CDH10 RAD50 NTRK1 PRSS1 ATM ATR XPC TP53 NSUN2 MITF FANCA GREM1 CHEK2 EGFR NTHL1 RECQL KIF1B SHOC2 REST RB1 PALB2 PTEN
Column: 41598_2025_5296_MOESM2_ESM.xlsx-Supplementary_Table_1-Supplementary_Table_S1_List_of_177_cancer-related_genes_used_for_variant_association_analysis

Genes (10): ZNF717 KIR2DS2 CTBP2 KIR2DS3 KMT2C KIR2DS1 MAP3K1 KIR2DS4 MUC4 KIR3DS1
Column: 41598_2025_5296_MOESM2_ESM.xlsx-Supplementary_Table_3-Unnamed_9

Genes (10): C15orf40 ANKRD36C CTBP2 MAP3K1 PSORS1C1 ANKRD36 ZNF717 PMS1 MUC4 COL18A1
Column: 41598_2025_5296_MOESM2_ESM.xlsx-Supplementary_Table_4-Unnamed_9

Genes (10): BCR ATP13A4 TMEM254 ATG3 HLA-C ANKRD36C KMT2C C15orf40 CTBP2 COL18A1
Column: 41598_2025_5296_MOESM2_ESM.xlsx-Supplementary_Table_5-Unnamed_9

Genes (11): ANKRD36C BCR ANKRD36 TMEM254 ZNF717 MAGI1 MEF2A PMS1 COL18A1 KAT6B CTBP2
Column: 41598_2025_5296_MOESM2_ESM.xlsx-Supplementary_Table_6-Unnamed_9

Paper: PMC12215336
